Paper: PMC11898274
Source: Rummagene, which extracts columns of genes from supplementary tables. Genes are given as human symbols even where the study used another organism, and not in the table's order.

Column: thnov15p3185s3.pdf-0-Official
Genes (8): ACVR2A, ALPL, BGLAP, BMPR1A, BMPR2, CSF1, RUNX2, TNFRSF11B
